Gene lists read by software from the paper's tables and supplementary files (Rummagene). Names were converted to human gene symbols, whatever the organism studied; row order is not kept.

Genes (921): A2M ABCE1 ABLIM1 ACACA ACD ACP3 ACVR1 ACVR1B ACVR2A ACVR2B ACY1 ADAM10 ADAM15 ADAM17 ADAM9 ADAMTS1 ADRB2 AFAP1 AGO2 AHR AIFM1 AKR1C2 AKT1 AKT2 AKT3 ALOX12 AMD1 AMFR ANAPC10 ANXA1 ANXA11 ANXA2 ANXA3 ANXA4 APC APC2 APEH APOD APOE AQP1 AQP3 AR ARAF ASAH1 ASAP1 ASS1 ATF3 ATF4 ATIC ATM ATRX AURKA AXIN1 B2M BAD BAG1 BAX BBC3 BCAR1 BCAS1 BCL2 BCL2L1 BCL2L14 BDNF BHLHE41 BIN1 BIRC2 BIRC3 BIRC5 BMAL1 BMI1 BMP2 BMP4 BMP7 BMPR1A BMPR1B BMPR2 BMX BNIP1 BNIP3L BPY2 BRAF BRCA1 BRCA2 BRIP1 BSG BTRC CADM1 CAPN1 CARM1 CASP8 CASP9 CASR CAT CAV1 CAV2 CBL CBS CCL2 CCL4 CCL5 CCNA1 CCNA2 CCNB1 CCND1 CCND2 CCND3 CCNE1 CCR5 CD14 CD151 CD24 CD34 CD40 CD44 CD55 CD74 CD82 CD9 CDC20 CDC25A CDC25B CDC25C CDC6 CDH1 CDH11 CDH2 CDH3 CDK1 CDK2 CDK5 CDK5R1 CDK6 CDKN1A CDKN1B CDKN1C CDKN2A CDKN2B CDKN2C CDKN3 CDX2 CEACAM1 CEBPA CEBPD CFLAR CFTR CGA CHAF1A CHEK1 CHEK2 CHRM3 CHUK CLDN1 CLDN3 CLDN5 CLU CNKSR1 COL18A1 COL1A1 COL2A1 COL4A1 COL9A1 COPE COX6C CREB1 CREB3 CREBBP CRK CRKL CRY1 CRY2 CSF1 CSF1R CSF2RA CSK CSNK1E CSNK2A1 CSTA CTBP2 CTCF CTNNA1 CTNNB1 CTNNBIP1 CTNND1 CTSB CUL1 CX3CL1 CXCL1 CXCL12 CXCL8 CXCR4 DAB2 DAD1 DAG1 DAPK1 DCC DCN DDR1 DDX5 DHFR DICER1 DLG1 DNMT1 DNMT3A DNMT3B DRG1 DST DUSP3 DVL1 DYNLL1 E2F1 E2F3 E2F4 E2F5 EBNA1BP2 EDNRA EDNRB EED EEF1A1 EFEMP1 EGF EGFR EGLN1 EGLN2 EGLN3 EGR1 EIF3H EIF3I EIF4E2 EIF4EBP1 ELF3 ELK1 ELK4 ELN ELOC EN1 ENG ENO1 ENO2 EP300 EPAS1 EPB41L1 EPCAM EPHA2 EPHB2 EPO EPOR EPS8L3 ERBB2 ERBB3 ERBB4 ERCC1 ERCC4 ERCC5 EREG ERG ERRFI1 ESR1 ESR2 ESRRA ESRRG ETS1 EZH1 EZH2 EZR F2 F2RL1 FABP4 FANCD2 FAS FASLG FASN FBLN1 FBLN5 FBXW7 FCHSD1 FDFT1 FGA FGF1 FGF2 FGF3 FGF7 FGF9 FGFR1 FGFR2 FGG FGR FHIT FHL2 FKBP4 FLI1 FLNA FLT1 FLT4 FN1 FOS FOXA1 FOXA2 FOXO1 FOXO3 FOXO4 FOXP1 FSCN1 FSHR FYCO1 FYN GABRA1 GADD45A GAPDH GATA2 GATA3 GC GCM1 GDF15 GHR GJA1 GJB2 GLI1 GLI2 GLI3 GMNN GNA12 GNA13 GNAS GNMT GOLM1 GPC3 GPC4 GRB2 GRK2 GRN GSC GSK3B GSN GSTA1 GSTM3 GSTP1 HCFC1 HDAC1 HDAC2 HDAC3 HDAC4 HDAC5 HDAC6 HDAC7 HDAC8 HELLS HERC5 HES1 HGF HHEX HIF1A HIP1 HIPK3 HLA-A HLA-B HLA-C HMGA1 HMGB1 HMMR HNF1A HNF1B HNRNPA2B1 HNRNPK HOXA1 HOXA11 HOXC8 HPSE HRAS HRK HSD17B1 HSF1 HSP90AA1 HSP90AB1 HSP90B1 HSPA1A HSPA4 HSPA5 HSPA8 HSPA9 HSPB1 HSPD1 HSPG2 HTRA2 HTT ICAM1 ID2 ID3 IFNAR1 IFNB1 IGF1 IGF1R IGF2 IGFALS IGFBP3 IGFBP4 IGFBP5 IGFBP7 IGSF8 IKBKB IKZF1 IL10 IL11 IL16 IL17A IL1A IL6 IL6R IL6ST ILK INHBA INHBB INSR INTS6 IRAK1 IRAK4 IRS1 IRS2 ISG15 ITGA2 ITGA3 ITGA5 ITGA6 ITGA7 ITGAV ITGB1 ITGB2 ITGB3 ITGB4 ITPR1 JAG1 JAK1 JUN JUNB JUND JUP KCNK1 KCNK3 KCNN4 KCNQ1 KCNRG KDM1A KDM4C KDR KHDRBS1 KIT KLF5 KLF6 KLK13 KLK2 KLK3 KRAS KRT15 KRT18 KRT20 LAMA1 LAMA3 LEF1 LEP LEPR LGALS1 LGALS3 LGALS8 LHX1 LIFR LIG4 LIMK1 LMNA LMNB1 LMO4 LMTK2 LPL LPXN LRIG1 LRP1 LRP2 LYZ LZTR1 LZTS1 MAD1L1 MAD2L1 MAF MAGEA1 MAGEA11 MAP2K1 MAP2K4 MAP2K5 MAP2K6 MAP3K1 MAP3K14 MAP3K7 MAPK1 MAPK14 MAPK3 MAPKAPK2 MAST2 MBD2 MCAM MCL1 MCM2 MCM7 MDK MDM2 MECOM MECP2 MED1 MET MGMT MIB1 MLANA MLH1 MLX MLXIPL MMP1 MMP2 MMP25 MMP7 MMP9 MRPL12 MSH2 MSH3 MSH6 MSX1 MSX2 MT2A MTA1 MTA2 MTOR MUC1 MUTYH MVD MX1 MYB MYBL2 MYC MYD88 MYO6 MYOC NBN NCOA1 NCOA2 NCOA3 NCOA4 NCOR2 NEDD4 NEDD4L NEDD8 NES NEUROD1 NFKB1 NFKBIA NFYC NGFR NKX2-1 NKX3-1 NME1 NME2 NOG NOS1 NOS2 NOS3 NOTCH1 NOTCH2 NPAS2 NPM1 NQO1 NR1H3 NR2C1 NR4A1 NR4A2 NRAS NRG1 NRP1 NSD2 NTN1 NTRK2 OAZ1 ODC1 OGG1 OSMR OSR1 OTX2 P4HB PA2G4 PADI4 PAK2 PALB2 PARK7 PARP1 PAWR PAX3 PAX5 PAX6 PAX7 PAX8 PBX1 PCBP2 PCGF2 PCNA PDCD4 PDCD5 PDGFB PDGFRA PDGFRB PDLIM5 PDPK1 PDX1 PEBP1 PECAM1 PELP1 PER1 PGC PGR PHB1 PHC1 PIAS1 PIAS3 PIK3C2A PIK3C2B PIK3CA PIK3CB PIK3CD PIK3CG PIK3R1 PIK3R3 PIK3R5 PIM1 PIM2 PIN1 PITX1 PITX3 PKD1 PLA2G2A PLAU PLAUR PLK1 PLXNB1 PMAIP1 PML PMS2 PNP POLB POU4F1 POU5F1 PPA1 PPARA PPARD PPARG PPARGC1A PPARGC1B PPFIA2 PPP1CA PPP2CB PPP2R2A PRDM2 PRDX4 PRKACA PRKACB PRKCA PRKCB PRKCD PRKCE PRKCZ PRKD1 PRKDC PRKG1 PROKR2 PROP1 PSAP PSME2 PSME3 PTEN PTGS2 PTH1R PTK2 PTK2B PTMA PTN PTOV1 PTPN1 PTPN12 PTPN2 PTPN22 PTPRC PURA PXN RAB4A RAC1 RAC3 RAD21 RAD51 RAD52 RAD9A RAF1 RARA RARB RASSF1 RASSF2 RB1 RBL2 RBM14 RBP1 RCBTB2 RCHY1 RELA RELB REPS2 RET RHEB RHOA RING1 RIPK1 RND3 RNF14 ROCK1 RPS27 RPS6KA3 RUNX2 RUNX3 RUVBL1 RUVBL2 RXRA S100A10 S100A11 S100A2 S100A4 S100A6 S100A8 S100A9 S100P SAT1 SCMH1 SDC1 SDC2 SELE SELP SEMA4D SEMA6A SEMG1 SENP1 SERPINA1 SERPINA5 SERPINB2 SERPINB5 SERPINE1 SERPINH1 SET SFN SGTA SH2B2 SH3GLB1 SHC1 SHH SHMT1 SIAH1 SIRT1 SIX6 SKIL SKP2 SLC2A1 SLC5A5 SMAD2 SMAD3 SMAD4 SMAD7 SMAD9 SMARCA2 SMARCA4 SMARCC1 SMARCE1 SNAI2 SNCA SNCG SOCS2 SOCS3 SOD1 SOS1 SOX10 SOX13 SOX9 SPARC SPDEF SPP1 SPRY2 SPRY4 SQSTM1 SRC SREBF1 SREBF2 SRF SRY SSTR5 ST14 STAT1 STAT3 STAT5A STAT5B STAT6 STMN1 SUFU SULT1E1 SUMO1 SYK SYNJ2 TAC1 TACC1 TAGLN TAPBP TBX3 TCF21 TCF7L2 TEAD1 TEK TERT TFAP2A TFF1 TGFA TGFB1 TGFB1I1 TGFB2 TGFB3 TGFBR1 TGFBR2 TGFBR3 THBD THBS1 THRB TIAM1 TIMELESS TIMP1 TIMP2 TIMP3 TIMP4 TIRAP TLE1 TLE2 TLE5 TLR1 TLR2 TLR3 TLR4 TMBIM6 TNF TNFAIP3 TNFRSF10A TNFRSF10B TNFRSF11A TNFRSF11B TNFSF10 TNFSF11 TNFSF13B TNK2 TNRC6B TOMM40 TOP2A TOPORS TP53 TP53BP1 TP53INP1 TP63 TP73 TPD52 TPM1 TPM2 TRAF6 TRAP1 TRDMT1 TREX2 TRIM25 TRIM29 TRIM68 TRPC6 TSC22D1 TTR TUBB3 TWIST1 TXN TXNIP TXNRD2 TYK2 UBA7 UBC UBE2L6 UBE3A UCHL1 USP2 UTRN UTY UXT VAV3 VCAM1 VCAN VCP VDR VEGFA VEGFC VEGFD VIM VIPR1 VWF WDR77 WFDC2 WFS1 WIF1 WNK1 WT1 WWOX WWP1 XBP1 XIAP XPC XRCC1 XRCC4 XRCC5 XRCC6 YY1 ZAP70 ZBTB16 ZBTB7A ZFP36 ZNF217
Column: 1755-8794-7-S1-S3-S3.xls-Sheet1-A2M
Caption: DAVID system, we found that the major of GO terms involved in biological process (**3**)  Additional file 3Supplementary file 3. A graphic representation of HPC-PPIN by Cytoscape is presented in it. The file is in .cys format which can be opened by Cytoscape software  Click here for file

Genes (980): A2M ABCE1 ABI1 ABLIM1 ACACA ACKR1 ACP3 ACP5 ACTN4 ACVR1 ACVR1B ACVR2A ACVR2B ACY1 ADAM15 ADAM17 ADAM9 ADRB2 AFAP1 AGER AGO2 AHR AIFM1 AKR1C2 AKR1C3 AKT1 AKT2 AKT3 ALB ALOX5 AMD1 AMFR ANAPC10 ANG ANGPT1 ANGPT2 ANXA1 ANXA11 ANXA2 ANXA4 ANXA7 APC APC2 APEH APLP1 APOD APOE AQP3 AR ARAF AREG ASAP1 ASCL1 ASS1 ATF3 ATF4 ATIC ATM ATRX AURKA AXIN1 BACH2 BAD BAG1 BAX BBC3 BCAR1 BCAS1 BCL2 BCL2L1 BHLHE41 BICD1 BIN1 BIRC2 BIRC3 BIRC5 BMAL1 BMI1 BMP2 BMP4 BMP6 BMP7 BMPR1A BMPR1B BMPR2 BNIP3L BRAF BRCA1 BRCA2 BRIP1 BSG BTRC CALD1 CAMK1 CAPN1 CAPNS1 CARM1 CASP8 CASP9 CASR CAT CAV1 CAV2 CBL CBS CCL2 CCL4 CCL5 CCN1 CCNA1 CCNA2 CCNB1 CCND1 CCND2 CCND3 CCNE1 CCR1 CCR5 CCT6A CD151 CD40 CD44 CD55 CD74 CD82 CD9 CDC20 CDC25A CDC25B CDC25C CDC6 CDH1 CDH11 CDH2 CDH3 CDK1 CDK2 CDK5 CDK5R1 CDK6 CDKN1A CDKN1B CDKN1C CDKN2A CDKN2C CDKN3 CDX2 CEACAM1 CEBPA CEBPD CFLAR CFTR CHAF1A CHEK1 CHEK2 CHUK CLDN1 CLDN3 CLDN5 CLU CNKSR1 COL1A1 COL2A1 COL4A1 COPE COX6C CREB1 CREB3 CREB3L4 CREBBP CRK CRKL CRP CRY1 CRY2 CSE1L CSF1 CSF1R CSF2RA CSK CSNK1E CSNK2A1 CST3 CSTA CTBP2 CTCF CTNNA1 CTNNA2 CTNNB1 CTNNBIP1 CTNND1 CTSB CTSG CTSH CUL1 CX3CL1 CX3CR1 CXCL1 CXCL10 CXCL12 CXCL5 CXCL8 CXCR4 CYP3A4 DAB2 DAB2IP DAG1 DAPK1 DCC DCN DDR1 DDX5 DDX53 DEAF1 DHFR DICER1 DLG1 DNMT1 DNMT3A DNMT3B DST DVL1 DYNLL1 E2F1 E2F3 E2F4 EBNA1BP2 EDNRB EED EEF1A1 EFEMP1 EFEMP2 EFNB2 EGF EGFR EGLN1 EGLN2 EGLN3 EGR1 EHF EIF3H EIF3I EIF4E2 EIF4EBP1 ELAVL1 ELK1 ELK4 ELN ELOA ELOC EN1 ENG ENO1 ENO2 EP300 EPAS1 EPB41L1 EPB41L3 EPCAM EPHA2 EPHB2 EPHB3 EPHB6 EPOR ERBB2 ERBB3 ERBB4 ERCC1 ERCC2 ERCC4 ERCC6 ERG ERP44 ERRFI1 ESR1 ESR2 ESRRA ESRRB ESRRG ETS1 ETV1 ETV5 EVL EZH1 EZH2 EZR F2 F2R F2RL1 F3 FABP1 FABP3 FANCD2 FAS FASLG FASN FAT1 FBL FBLN1 FBLN5 FBN2 FBXW7 FDFT1 FGA FGB FGF1 FGF2 FGF3 FGF7 FGF9 FGFR1 FGFR2 FGFR4 FGG FGR FHIT FHL1 FHL2 FKBP4 FLI1 FLNA FLT4 FN1 FOS FOXA1 FOXA2 FOXL1 FOXO1 FOXO3 FOXO4 FOXP1 FSCN1 FSHR FST FTH1 FXYD3 FYN GADD45A GANAB GAPDH GATA2 GATA3 GC GCM1 GDF15 GHR GJA1 GLI1 GLI2 GLI3 GMNN GNA12 GNA13 GNAS GNMT GPC4 GRB2 GRK2 GSC GSK3B GSN GSTA1 GSTM3 GSTP1 HCFC1 HDAC1 HDAC2 HDAC3 HDAC4 HDAC5 HDAC6 HDAC7 HDAC8 HELLS HERC5 HES1 HGF HHEX HIF1A HIP1 HIPK3 HK2 HLA-A HLA-C HMGA1 HMGB1 HNF1A HNF1B HNRNPA2B1 HNRNPK HOXA1 HOXA11 HOXB13 HOXC8 HPSE HRAS HRK HSD17B1 HSF1 HSP90AA1 HSP90AB1 HSP90B1 HSPA1A HSPA4 HSPA5 HSPA8 HSPA9 HSPB1 HSPD1 HSPG2 HTRA2 HTT ICAM1 ICAM5 ID2 ID3 IER3 IFI16 IFNAR1 IFNB1 IGF1 IGF1R IGF2 IGF2BP1 IGF2R IGFALS IGFBP1 IGFBP2 IGFBP3 IGFBP4 IGFBP5 IGFBP7 IGSF8 IKBKB IKZF1 IL10 IL16 IL17A IL1A IL4 IL6 IL6R IL6ST ILK INHA INHBA INS INSR INTS6 IRAK1 IRAK4 IRS1 IRS2 ISG15 ITGA2 ITGA3 ITGA5 ITGAV ITGB1 ITGB2 ITGB3 ITGB4 ITPR1 JAG1 JAK1 JUN JUNB JUND JUP KCNA3 KCNK1 KCNK3 KCNQ1 KCNRG KDM1A KDM4C KDR KHDRBS1 KIT KLC1 KLF5 KLF6 KLK3 KRAS KRT14 KRT15 KRT17 KRT18 KRT19 KRT20 KRT35 KRT7 LAMA3 LAMA5 LAMB1 LEF1 LEP LEPR LGALS1 LGALS3 LHX1 LHX3 LIF LIFR LIG1 LIG4 LIMK1 LMNA LMNB1 LMO4 LMO7 LMTK2 LPL LPXN LRP1 LRP2 LRRFIP2 LSM1 LYZ LZTR1 MAD1L1 MAD2L1 MAF MAGEA11 MAGEA3 MAP2K1 MAP2K4 MAP2K5 MAP2K6 MAP2K7 MAP3K1 MAP3K14 MAP3K7 MAPK1 MAPK14 MAPK3 MAPKAPK2 MBD2 MCL1 MCM2 MCM7 MDM2 MECOM MECP2 MED1 MET MGMT MIB1 MIF MKI67 MLH1 MLX MLXIPL MME MMP1 MMP14 MMP2 MMP3 MRPL12 MSH2 MSH3 MSH6 MSR1 MSX1 MSX2 MTA1 MTA2 MTHFD1 MTOR MTR MUC1 MUC16 MVD MYB MYBL2 MYC MYD88 MYH11 MYL6 MYO6 NAA25 NBN NCOA1 NCOA2 NCOA3 NCOA4 NCOR2 NDUFV2 NEDD4 NEDD4L NEDD8 NES NEUROD1 NFE2L1 NFKB1 NFKBIA NFYC NGFR NKX2-1 NKX3-1 NME1 NME2 NOG NOS1 NOS2 NOS3 NOTCH1 NOTCH2 NPAS2 NPM1 NQO1 NR1H3 NR2C1 NR4A1 NRAS NRG1 NSD2 NTN1 NTRK2 OAZ1 ODC1 OGG1 ONECUT1 OPCML OSM OSMR OTX2 P4HB PA2G4 PADI4 PAK2 PALB2 PARK7 PARP1 PAWR PAX3 PAX5 PAX6 PAX7 PBX1 PCBP2 PCNA PDGFA PDGFB PDGFC PDGFRA PDGFRB PDLIM5 PDPK1 PDX1 PEBP1 PECAM1 PELP1 PER1 PER3 PEX5 PGR PHB1 PHC1 PIAS1 PIAS3 PIK3AP1 PIK3C2A PIK3C2B PIK3CA PIK3CB PIK3CD PIK3CG PIK3R1 PIK3R3 PIM1 PIN1 PITX1 PKM PLAU PLAUR PLK1 PLXNB1 PMAIP1 PMEPA1 PML PMS2 POLB POLD1 POU5F1 PPA1 PPARA PPARD PPARG PPARGC1A PPARGC1B PPFIA2 PPIA PPP1CA PPP2CB PPP2R2A PPP3CC PRDM2 PRDX3 PRDX4 PRKACA PRKACB PRKCA PRKCB PRKCD PRKCE PRKCZ PRKD1 PRKDC PRKG1 PROKR2 PRPF8 PSAP PSME2 PSME3 PTEN PTGS2 PTH PTH1R PTHLH PTK2 PTK2B PTMA PTN PTOV1 PTPN1 PTPN12 PTPN2 PTPRC PURA PXN RAB4A RAC1 RAC3 RAD51 RAD52 RAD9A RAF1 RAP2A RARA RARB RASSF1 RASSF2 RB1 RBL2 RBM4 RBP1 RCBTB2 RCHY1 RECQL4 RELA RELB REPS2 RET RFC4 RGL1 RHEB RHOA RING1 RIPK1 RMDN3 RNASEL RND3 RNF14 ROBO1 ROCK1 RPL10 RPS27 RPS27A RPS6KA3 RUNX2 RUNX3 RUVBL1 RUVBL2 RXRA RXRB S100A10 S100A11 S100A2 S100A6 S100A8 S100A9 S100P SAT1 SCMH1 SDC1 SDC2 SELENOP SELP SEMA4D SEMG2 SENP1 SERPINA1 SERPINA3 SERPINA5 SERPINB2 SERPINB5 SERPINE1 SERPINH1 SET SFN SGTA SH2B2 SH3GLB1 SHC1 SHH SIAH1 SIRT1 SKIL SKP2 SLC16A1 SLC16A4 SLC5A5 SMAD2 SMAD3 SMAD4 SMAD7 SMAD9 SMARCA2 SMARCA4 SMARCC1 SMARCE1 SMC4 SNAI2 SNCA SNCG SOCS2 SOCS3 SOD1 SOD2 SOS1 SOX10 SOX13 SOX3 SOX9 SPARC SPARCL1 SPDEF SPINT1 SPP1 SPRY2 SPRY4 SQSTM1 SRC SREBF1 SREBF2 SRF SRPX SRY SSTR5 STAT1 STAT3 STAT5A STAT5B STAT6 STK26 SUFU SULT1E1 SUMO1 SUPT20H SYK SYNJ2 TAPBP TBC1D3F TBX3 TCF7L2 TEAD1 TERT TFAP2A TFF1 TFF2 TGFB1 TGFB1I1 TGFB2 TGFB3 TGFBI TGFBR1 TGFBR2 TGFBR3 TH THBD THBS1 THRB TIAM1 TIMP2 TIMP3 TIMP4 TIRAP TLE1 TLE2 TLE3 TLE5 TLR1 TLR2 TLR4 TLR5 TLR9 TNC TNF TNFAIP3 TNFRSF10A TNFRSF10B TNFRSF10D TNFSF10 TNFSF11 TNFSF13B TNK2 TNS1 TNS4 TOMM40 TOP1 TOP2A TOPORS TP53 TP53BP1 TP53INP1 TP63 TP73 TPD52 TPM1 TPM2 TRAF6 TRAP1 TREX2 TRIM25 TRIM29 TRIM68 TRPC6 TRPS1 TRPV6 TSC22D1 TSGA10 TSPY1 TTPA TTR TUBB3 TUFM TWIST1 TXN TXNIP TYK2 UBA7 UBC UBE3A UCHL1 USP2 UTRN UTY UXT VAV3 VCAN VCP VDR VEGFA VEGFB VEGFC VIM WDR77 WNK1 WNT1 WT1 WWOX WWP1 XAF1 XBP1 XIAP XPC XRCC1 XRCC2 XRCC3 XRCC4 XRCC5 XRCC6 YY1 ZAP70 ZBTB16 ZBTB7A ZFP36 ZNF217 ZRANB1
Column: 1755-8794-7-S1-S3-S3.xls-Sheet1-ADAMTS1

Paper: PMC4110715
